Paper: PMC7029922
Source: Rummagene, which extracts columns of genes from supplementary tables. Genes are given as human symbols even where the study used another organism, and not in the table's order.

Column: rsos190775supp1.xlsx-Table_S3-Unnamed_2; rsos190775supp1.xlsx-Table_S4-Unnamed_2
Caption: Supplementary Tables
Genes (8): ALOX5, HMOX1, IL6, LPA, MMP9, NOS3, NOX4, TPO

Column: rsos190775supp1.xlsx-Table_S3-Unnamed_8
Caption: Supplementary Tables
Genes (9): ALOX5, HMOX1, IL6, LPA, MMP9, NOS3, NOX4, TPO, VWF
